Paper: PMC12484829
Gene lists read by software from the paper's tables and supplementary files (Rummagene). Names were converted to human gene symbols, whatever the organism studied; row order is not kept.

Column: 41467_2025_64195_MOESM1_ESM.pdf-24-GFI1B
Genes (5): ESR2 ESRRB RNF2 SP1 THAP1

Column: 41467_2025_64195_MOESM4_ESM.xlsx-6a_g_h_i-Figure_6a_g_h_and_i; 41467_2025_64195_MOESM4_ESM.xlsx-6b-Figure_6b; 41467_2025_64195_MOESM4_ESM.xlsx-6c-Figure_6c; 41467_2025_64195_MOESM4_ESM.xlsx-S9a_e_f-Supplementary_Figure_9a_e_and_f; 41467_2025_64195_MOESM4_ESM.xlsx-S9d-Supplementary_Figure_9d
Genes (152): ABCB7 ACOT9 ACSL4 AIFM1 APOO APOOL ARAF ARMCX2 ATP6AP1 ATP6AP2 BCAP31 BCLAF3 BCOR BGN BRCC3 CASK CCDC22 CDK16 CENPI CETN2 CSTF2 CTPS2 CUL4B DDX3X DKC1 DLG3 DMD DOCK11 DUSP9 EBP EIF1AX EMD ERAS ERCC6L FAM50A FGD1 FLNA FUNDC2 GDI1 GK GLA GNL3L GPC3 GPC4 GPKOW GPRASP1 GSPT2 HAUS7 HCCS HCFC1 HDAC6 HMGB3 HMGN5 HNRNPH2 HSD17B10 HTATSF1 HUWE1 IDH3G IGBP1 KDM5C KDM6A KIF4A KLHL13 LAS1L LRCH2 MAGED1 MAGED2 MAGT1 MAOA MCTS1 MECP2 MED12 MED14 MMGT1 MORF4L2 MOSPD2 MPP1 MSN NDUFB11 NKAP NKRF NONO NR0B1 NSDHL OCRL OFD1 OGT PBDC1 PCYT1B PDHA1 PDK3 PDZD11 PDZD4 PGK1 PGRMC1 PHF6 PHF8 PIN4 PIR PLS3 POLA1 PQBP1 PRAF2 PRDX4 PRPS2 PSMD10 RAP2C RBBP7 RBM10 RBM3 RBMX RBMX2 RLIM RPL10 RPL39 RPS4X RPS6KA3 RPS6KA6 SHROOM2 SHROOM4 SLC25A5 SLC7A3 SMARCA1 SMC1A SMS SNX12 SSR4 STAG2 SYAP1 TAF1 TBC1D25 TBL1X TCEAL8 TFE3 TIMM17B TMEM164 TMSB4X TXLNG UBA1 UBE2A UBL4A UBQLN2 USP9X UTP14A UXT VBP1 VMA21 WNK3 YIPF6 ZIC3 ZMYM3 ZRSR2

Column: 41467_2025_64195_MOESM4_ESM.xlsx-S2j-Unnamed_1
Genes (149): AIRE AR ATF2 BACH1 BCL11B BCL3 BCLAF1 BRCA1 BRF2 CBX3 CCND1 CCNE1 CDKN1B CEBPA CEBPB CEBPZ CHD1 CREB1 CTCF CTNNB1 E2F1 E2F2 E2F4 E2F6 EED ELF1 EP300 EPAS1 ESR1 ESR2 ESRRA ESRRB ETS1 EZH2 FOS FOXP3 GABPB1 GATA1 GATA4 GFI1B GTF2B HCFC1 HDAC2 HDAC8 HEY1 HIF1A HNF4A HSF1 HTT IKZF1 ILF2 ILF3 IRF1 IRF3 JUN JUNB KDM5B LMO2 LMO4 MAX MEF2C MITF MTF2 MYB MYC NANOG NCOR1 NFATC1 NFE2 NFE2L2 NFKB1 NFYA NFYB NOD2 NOTCH1 NR0B1 NR1I2 NR2C2 NR3C1 NR4A1 PCGF2 PHF8 PML POLE POLR2A POLR3A POU5F1 PPARG PPARGC1A PRDM1 RAD21 RARA RARG RBM15 RCOR1 RCOR2 REST RNF2 RUNX1 RUNX3 RXRA SALL1 SALL4 SETDB1 SIN3A SIN3B SMAD1 SMAD2 SMAD3 SMAD4 SMARCA4 SMARCB1 SMARCC1 SMARCC2 SMC3 SOX2 SP1 SP3 SPI1 SREBF1 SRF STAT1 STAT2 STAT3 STAT4 STAT5A STAT6 SUZ12 TAF1 TAF7 TAL1 TBL1XR1 TBX5 TCF3 TFAP2C THAP1 THAP11 TP53 TP63 TRIM28 UPF1 USF1 VDR WT1 YAP1 YY1 ZBTB7A ZFP42 ZZZ3

Column: 41467_2025_64195_MOESM4_ESM.xlsx-S9b-Supplementary_Figure_9b
Genes (35): AIFM1 BCAP31 CSTF2 CUL4B DDX3X DKC1 EMD FLNA HCFC1 HNRNPH2 HSD17B10 HUWE1 IDH3G LAS1L MAOA MORF4L2 MSN NONO NSDHL PDHA1 PGK1 PGRMC1 POLA1 RBBP7 RBM10 RBM3 RBMX RPL10 RPS4X SLC25A5 SMARCA1 SMC1A UBA1 USP9X UTP14A

Column: 41467_2025_64195_MOESM4_ESM.xlsx-S9c-Supplementary_Figure_9c
Genes (29): APOOL BRCC3 CASK CETN2 DLG3 DMD DOCK11 EIF1AX GK GPC3 HMGN5 HSD17B10 LRCH2 MAGED1 MAGED2 OFD1 PGRMC1 PHF8 PIR PRDX4 RBMX2 RPS6KA3 RPS6KA6 SHROOM4 STAG2 TBL1X TMSB4X UBQLN2 UXT

Column: 41467_2025_64195_MOESM4_ESM.xlsx-S9c-Unnamed_1
Genes (45): ACSL4 APOO CCDC22 CDK16 CSTF2 CUL4B DDX3X DKC1 FLNA GDI1 GNL3L GSPT2 HCFC1 HDAC6 IDH3G KDM6A LAS1L MCTS1 MED12 MED14 MORF4L2 MSN NONO PDHA1 PDZD11 PHF6 PLS3 PQBP1 RAP2C RBBP7 RBM3 RBMX RLIM RPL10 RPL39 RPS4X SHROOM2 SMARCA1 SMC1A SMS UBE2A UBL4A UTP14A VBP1 ZIC3

Column: 41467_2025_64195_MOESM4_ESM.xlsx-S9c-Unnamed_2
Genes (19): ARAF BGN CTPS2 DUSP9 ERAS GPKOW HAUS7 HNRNPH2 KLHL13 NDUFB11 NKAP NR0B1 POLA1 PRAF2 RBM10 TAF1 TXLNG UBA1 WNK3
